Gene lists read by software from the paper's tables and supplementary files (Rummagene). Names were converted to human gene symbols, whatever the organism studied; row order is not kept.

Genes (10): ANXA1, CD4, CD8A, CTLA4, CX3CR1, EOMES, GZMK, LAYN, TNFRSF9, ZNF683
Column: fimmu-14-1148061.nxml--Classification

Paper: PMC10175686
